Paper: PMC7442650 (part 1 of 2)
Source: Rummagene, which extracts columns of genes from supplementary tables. Genes are given as human symbols even where the study used another organism, and not in the table's order.

Column: 41467_2020_18071_MOESM9_ESM.xlsx-Supplementary_Table_6-Unnamed_1
Caption: the 512 annotated human protein kinases in KinHub (http://www.kinhub.org) as true positives (Supplementary Data **6**)  Supplementary Data 6
Genes (387): CDK6, PASK, STK40, ADCK2, MKNK2, TTN, AAK1, NRBP2, MET, MAP3K5, MAPKAPK3, CSNK1G2, DYRK2, MYLK4, NTRK1, TSSK4, MAP3K7, ACTR2, STK10, KIT, LRRK1, HIPK4, TBCK, CILK1, PSKH2, NEK9, MKNK1, CIT, BRSK1, FGFR3, MAP2K1, GRK5, ACVR1C, PLK3, ROR1, CDKL2, COQ8B, PTK6, PTK7, TSSK1B, DAPK1, FES, STK17B, LCK, EIF2AK3, IRAK2, NEK10, FLT1, CDK10, RPS6KA5, TNIK, RET, CDC42BPG, ULK2, KDR, JAK3, NEK2, BTK, FGFR2, PAK1, NRBP1, CDKL1, STK17A, INSR, VRK3, CLK4, SIK2, NLK, CSF1R, HUNK, MARK3, ACVR1, CDC7, BRD2, LMTK1, DCLK2, LYN, MARK4, TAOK2, LTK, SRPK2, MAP3K2, RAF1, STK32A, CHEK1, TEX14, AURKB, PRKDC, GCK, FYN, MAP2K5, PRKG1, MASTL, DYRK4, STK24, RPS6KA4, ITK, MELK, MYT1, NEK3, GSK3A, AKT3, PLK4, PAK3, PAK5, STKLD1, BMX, HIPK2, JAK1, FLT3, ATM, MARK2, CLK1, DCLK3, NEK8, STK33, MYO3B, MINK1, MYLK3, NTRK3, PKN3, SMG1, ROR2, RPS6KA3, DAPK3, RPS6KC1, COQ8A, MAST4, SRC, ABR, CDK14, DYRK1B, EIF2AK1, CAMKV, BMPR2, GRK3, IRAK3, PDK2, DCLK1, ULK1, MAPK9, WHR1, CDK9, TAF1, AMHR2, GRK2, ULK4, FRK, PAK6, AURKC, DYRK1A, FER, CDK15, KSR2, SRM, MAK, HIPK3, GRK1, STK25, MAP2K4, MAPKAPK2, VRK1, FGR, GUCY2D, BMPR1B, CDKL4, NTRK2, ARAF, MYLK, TSSK2, DAPK2, SCYL1, MTOR, PSKH1, CDK20, LIMK1, CDK17, VRK2, STK3, CLK2, PDIK1L, MAP3K4, TESK1, AXL, GUCY2C, MAST3, MAP3K19, CDK11A, MST1R, INSRR, TNK1, NPR1, MAP3K3, JAK2, GUCY2F, BMPR1A, SPEG, PRKAA2, MAP3K1, GRK6, CDKL5, KSR1, RIPK1, NEK5, ADCK5, BUB1B, OSR1, STK32B, MYO3A, TSSK3, RPS6KL1, SCYL2, NEK4, ADCK1, MAP3K6, LATS1, PKN2, ALK, LRRK2, ROCK1, SRPK1, ROS1, MAP2K2, GSK3B, BRDT, ILK, MAP2K6, CDK8, NIM1K, MST1, STK38L, EIF2AK2, SNRK, BMP2K, SGK3, STK11, BAZ1A, EIF2AK4, PIM3, MARK1, CDK3, NRK, PKN1, CHEK2, PLK1, PDK1, TBK1, HIPK1, MAP2K3, CDK7, LIMK2, MOS, TTBK2, EGFR, BUB1, MOK, RPS6KB2, BRD3, BRD4, PLK2, PRKACG, CLK3, BCR, ERN1, ROCK2, IGF1R, PAN3, PINK1, PBK, STYK1, ULK3, TYK2, TEC, PAK2, UHMK1, PNCK, HCK, PKD1, RPS6KA6, TEK, AKT2, MAP3K11, GTF2F1, NEK7, MERTK, ZAP70, ABL1, DDR2, DYRK3, RIPK4, PIK3R4, CASK, FASTK, TNK2, SRPK3, TTBK1, AKT1, PKD2, RYK, PRKAA1, PIM1, BCKDK, TTK, LMTK3, MAST2, LMTK2, MAP3K9, MUSK, TLK2, TESK2, SIK3, SCYL3, RIOK2, NEK11, CDK12, CSK, TRRAP, MAPK10, PRKG2, MAP3K21, STK35, BRAF, BRSK2, FLT4, RIPK2, PTK2, BLVRA, MAP2K7, CDK4, TYRO3, TRIM66, SGK1, MAP4K1, ABL2, LATS2, SLK, CDK2, FGFR1, NPR2, PRKX, IRAK1, RIOK1, CDK5, CSNK1A1, DDR1, CDK16, SGK2, RIOK3, MAP3K13, RIPK3, MYLK2, GAK, TSSK6, SBK1, TP53RK, FGFR4, BLK, TLK1, TIE1, MATK, STK32C, ACVR1B, PAK4, NEK6, CDKL3, RPS6KA2, STK26, NEK1, SYK, RPS6KA1, MAPK8, PTK2B, MAP4K4, MAP3K10, ATR, CDK18, MAPKAPK5, GRK4, PIM2, TXK, TAF1L, MLKL, MAP4K5, IRAK4, BAZ1B, MAST1, MAP3K20

Column: 41467_2020_18071_MOESM9_ESM.xlsx-Supplementary_Table_6-Unnamed_2
Caption: the 512 annotated human protein kinases in KinHub (http://www.kinhub.org) as true positives (Supplementary Data **6**)  Supplementary Data 6
Genes (381): TNK1, DDR1, MAP3K8, PAK3, NEK2, GRK5, MKNK2, FER, STYK1, GRK2, EGFR, TXK, MAP2K2, MAP3K10, CDK6, STK3, NEK8, NEK4, SPEG, MYLK3, SBK1, TBCK, FGFR4, RPS6KA4, ULK1, FRK, LATS2, SRPK3, CDK9, CDK20, TBK1, FGFR1, CDKL2, AXL, NPR2, PAK2, FLT1, AMHR2, MAP3K11, FLT3, EIF2AK1, PIM1, TSSK3, AURKC, DDR2, PRKX, CDKL1, SYK, ROS1, TLK2, RYK, LRRK2, CDK3, ULK4, IRAK3, ROCK1, ROR1, SGK3, LCK, STK11, SNRK, DYRK1B, PAK6, DAPK3, IGF1R, LMTK3, RIOK3, LMTK1, LRRK1, LMTK2, BRD3, BMX, RPS6KA1, BCKDK, TSSK4, MAP3K2, DCLK2, MAST3, PKN3, NPR1, PTK6, NTRK3, NEK7, BMPR1B, TLK1, PAN3, TNK2, PDK2, HIPK4, MYLK2, MAPKAPK3, ULK2, BRD4, MAP2K3, RIOK1, MAPKAPK2, PIM2, CLK2, VRK3, LTK, OSR1, TP53RK, LYN, PINK1, SRM, BMPR2, DYRK1A, NEK3, SGK2, STK40, KSR1, GSK3A, STK25, MARK1, NEK1, TSSK1B, NEK11, TTBK2, RET, KSR2, HIPK3, ABR, LIMK1, GRK6, NRBP2, BLVRA, STK26, TRIM66, HIPK1, ILK, TRRAP, DYRK2, RPS6KA5, MAP2K7, CDK16, GRK4, SRPK2, BTK, MAP4K1, AKT3, MAP3K21, MKNK1, PAK4, CDK17, STK38L, PNCK, FES, BRD2, AKT2, GSK3B, ACTR2, AKT1, NRBP1, PRKACG, FLT4, IRAK1, ITK, CSK, CDK4, IRAK4, INSR, VRK2, STK24, CLK4, SRPK1, DYRK4, MET, STK32C, ATR, EIF2AK4, RPS6KA2, ATM, NEK10, CLK3, ACVR1B, MAP3K6, WHR1, MARK4, SIK3, MAP3K20, MELK, CDKL3, CDKL4, EIF2AK2, CDK18, PRKAA1, MASTL, CSNK1A1, TTN, GUCY2D, CHEK1, RPS6KA6, HUNK, CDK2, TAOK2, MYLK4, PDIK1L, STK17A, NEK6, DAPK1, RPS6KL1, GAK, MAP2K6, GUCY2F, PLK2, GRK1, ULK3, STK10, MOK, AAK1, MAP3K4, MAP3K5, CSF1R, RIPK1, TAF1L, BRAF, RPS6KA3, GRK3, ERN1, COQ8B, MST1, SGK1, NTRK1, PAK1, PSKH1, BAZ1B, MAPKAPK5, MYO3B, DAPK2, CDK7, CLK1, DCLK3, NTRK2, BUB1, MAP4K5, DYRK3, TEC, LIMK2, ADCK5, TEX14, MAK, TESK2, PTK7, MST1R, MTOR, GUCY2C, MAP2K1, BMP2K, SCYL1, MLKL, NLK, RIPK3, CAMKV, BAZ1A, ALK, PRKAA2, BRSK2, CIT, FGFR3, MAST1, MATK, FGFR2, BRDT, CILK1, HCK, MAP3K9, FGR, CASK, PLK1, ZAP70, DCLK1, ACVR1C, ROR2, PKN2, CDK12, SCYL2, EIF2AK3, BCR, MYLK, RIPK2, TYK2, CDKL5, CSNK1G2, BLK, PKD1, MAP3K13, MAP2K4, RPS6KC1, MARK3, PTK2, NIM1K, ARAF, MYT1, MAPK10, GCK, INSRR, TEK, ROCK2, SIK2, MUSK, CDK14, TTK, KDR, PIK3R4, RIPK4, NEK9, PDK1, PKN1, CHEK2, SCYL3, PLK4, TYRO3, BRSK1, MAPK8, PRKG2, STKLD1, IRAK2, CDK10, PSKH2, TSSK6, NEK5, ADCK2, JAK1, MYO3A, STK32A, MARK2, CDC42BPG, JAK3, TAF1, PAK5, SRC, SLK, PTK2B, CDK8, VRK1, STK35, FASTK, MAST4, COQ8A, TIE1, KIT, FYN, MAP3K7, RPS6KB2, RIOK2, PBK, TTBK1, RAF1, LATS1, MAPK9, UHMK1, TSSK2, SMG1, STK17B, STK33, ACVR1, MAP2K5, PRKG1, PIM3, TESK1, PLK3, MOS, CDK15, MAST2, BMPR1A, CDC7, MAP3K3, MAP3K1, AURKB, CDK5, GTF2F1, JAK2, PRKDC, MERTK, PASK, ADCK1, CDK11A, PKD2, STK32B, BUB1B, HIPK2

Column: 41467_2020_18071_MOESM9_ESM.xlsx-Supplementary_Table_6-Unnamed_3
Caption: the 512 annotated human protein kinases in KinHub (http://www.kinhub.org) as true positives (Supplementary Data **6**)  Supplementary Data 6
Genes (516): MAP3K19, MAP3K3, MAP2K1, HIPK2, ERBB4, TSSK6, ROCK1, BRAF, MUSK, SCYL2, CDK16, PAK6, ACVRL1, FRK, MAPK4, FLT1, CDK6, GAK, PAK3, LCK, NTRK1, SYK, DCLK1, BMP2K, AKT3, AURKC, TRRAP, SBK3, CHEK1, ULK4, MAP3K15, ACVR1, MOS, MAP3K6, MARK3, CAMK2D, PRKCI, MOK, CDK10, PKN3, MINK1, PRKG2, HIPK1, PRKCH, MAP3K14, STYK1, WEE1, NEK10, RIOK2, STK35, ROS1, AKT1, SIK1, EPHB4, CAMKK1, CDK14, PRKCQ, MAPK7, MAP3K5, NEK7, STK40, MERTK, DYRK3, TP53RK, DDR1, MAP3K8, CSK, TTBK2, SBK1, PAK5, ERN2, FGFR1, MAP2K7, TTN, INSRR, PLK1, TRIM33, NEK6, NEK4, SBK2, DYRK1B, JAK3, STK32B, ACVR1C, DYRK4, PRKG1, VRK2, PLK4, ERN1, ERBB2, CDK15, EPHA4, ZAP70, SIK2, MARK4, PRKAA2, STK24, MAPK1, SRPK3, BLK, PTK7, MAPK6, EIF2AK1, DAPK2, FLT3, PRKX, CERT1, STK4, BCKDK, ARAF, SCYL3, MAST1, ADCK2, CAMK1, MAP2K4, CDC42BPG, PRKCD, HIPK4, MYO3A, CDC7, PRKACB, BRSK2, PIK3R4, LTK, MAP2K3, PIM2, TBK1, MAP3K12, ACVR1B, WEE2, TNNI3K, TEC, PRKACA, TRIO, TEX14, PRKD3, GUCY2D, CDK8, GRK6, ADCK5, SPEG, MAP4K2, SNRK, CAMK4, TNK1, MAP3K7, MASTL, MYO3B, MYLK4, TRIM28, KALRN, PDK3, MAPKAPK3, CDK2, PRKCG, NUAK2, PRKCE, MKNK1, PDK4, MARK1, MKNK2, TLK2, WNK2, ANKK1, SLK, STK25, TRPM6, SRMS, GRK1, RPS6KA1, OBSCN, PINK1, PTK2, SRC, BCR, NEK1, EPHA8, TAF1, CSNK1G2, CLK4, NUAK1, MAPK8, PASK, MAP3K9, CDK11B, MAPK12, FYN, EPHA3, PTK2B, NRBP1, PAK4, RPS6KB1, TYK2, CLK3, CDK18, DCLK3, MAP2K5, EPHB1, TEK, CILK1, EPHA6, LRRK2, TAOK2, ACVR2A, LMTK3, RET, CASK, CDK5, TSSK1B, DCLK2, SCYL1, GSK3B, STK11, NIM1K, CDK1, FGFR2, STK31, TESK2, MAP2K2, RPS6KA2, MAPK9, TYRO3, YES1, BAZ1A, DSTYK, CDK7, WNK4, TNK2, ERBB3, RIOK1, PDGFRB, MYLK3, TESK1, PRKD1, TTK, PTK6, CDKL1, BMPR1A, MAP3K11, IKBKB, CDKL5, PSKH1, EPHA10, EPHA1, WNK1, SRPK1, CDK19, RPS6KA5, STK38, NRK, MAST4, MAPK15, PRKAA1, MAK, ALPK1, LIMK2, KIT, GRK2, RPS6KC1, BRD2, ABL2, RYK, TTBK1, KSR2, RPS6KA4, MAPK13, JAK2, EGFR, NEK2, PRKCZ, LRRK1, GRK5, STK10, IRAK2, MAP4K4, STK33, CDC42BPA, ILK, EIF2AK3, MAST2, RPS6KA6, PDK1, MAP4K5, CAMK2A, PAK2, PBK, STRADA, TSSK4, BUB1B, CSNK1E, EPHB2, EIF2AK4, BMPR2, CLK1, SGK3, ADCK1, ABR, TRIM66, GRK7, CDKL4, AKT2, MAP3K2, RIPK1, CAMK2G, MAP3K13, NTRK3, BTK, STK3, PHKG2, MAP2K6, TGFBR1, BMX, AMHR2, TIE1, STRADB, AURKB, IRAK4, NEK11, POMK, BLVRA, GRK4, SGK1, TAOK1, TGFBR2, MAPKAPK2, DDR2, PDPK1, ATR, TSSK3, MAPK10, PKDCC, RPS6KL1, ATM, STKLD1, JAK1, CAMKV, FES, BAZ1B, PKMYT1, GUCY2C, LIMK1, AAK1, CSNK1G3, ABL1, DMPK, RIOK3, SIK3, PRKACG, STK26, STK16, TLK1, MTOR, FGFR3, VRK1, PRP4K, MLKL, INSR, MAP3K4, CSNK1A1L, CSNK1A1, CDKL3, CDK13, CSF1R, CIT, FASTK, IGF1R, STK36, CAMK1D, PDGFRA, COQ8A, VRK3, STK38L, ROCK2, OXSR1, WNK3, CDK4, MST1R, ALPK3, RPS6KB2, PXK, CSNK2A2, TAF1L, MAP4K1, KDR, HCK, ROR2, CAMK1G, BRD3, TRPM7, RPS6KA3, DYRK2, TXK, MAPKAPK5, BRDT, ROR1, PNCK, EPHA7, STK17A, HASPIN, GUCY2F, PLK3, FLT4, TRIB2, IRAK3, MAPK3, BMPR1B, COQ8B, PRKDC, CHEK2, CDKL2, PRKD2, NPR1, MYLK2, DYRK1A, CAMKK2, PKN2, CDK17, LMTK2, SMG1, GSK3A, ULK1, GRK3, BRD4, PAK1, PHKG1, TNIK, LATS2, MET, UHMK1, ACVR2B, PLK2, TRIM24, PRKCA, PIM3, EEF2K, NEK9, NTRK2, CHUK, HIPK3, IRAK1, RAF1, STK39, CDK20, NEK3, WHR1, FGR, RIPK2, MYLK, MAP3K1, STK32A, NEK5, MAPK11, MAP3K10, STK32C, MATK, CSNK2A1, CDK3, BRSK1, CAMK2B, MAPK14, CDK12, AURKA, MAST3, BUB1, NEK8, CLK2, PSKH2, STK17B, MELK, RNASEL, CSNK1G1, ALPK2, MAP4K3, ULK2, EPHA5, TBCK, IKBKE, DAPK3, NLK, CDK9, PIM1, SRPK2, KSR1, AXL, FER, LMTK1, TRIB1, EPHB3, PDIK1L, ULK3, FGFR4, PRKCB, SGK2, PAN3, TSSK2, PEAK1, NRBP2, HUNK, RIPK4, TRIB3, EPHA2, RIPK3, ALK, DAPK1, PKN1, NPR2, PDK2, LATS1, EPHB6, TAOK3, ITK, CDC42BPB, EIF2AK2, CSNK1D, MARK2, LYN

Column: 41467_2020_18071_MOESM10_ESM.xlsx-Supplementary_Table_7-Unnamed_24
Caption: were detected by all three LiP-Quant, TPP and kinobeads approaches (Fig. 2b) (Supplementary Data **7**)  Supplementary Data 7
Genes (1155): GMEB1, PPP6R3, PRKCQ, TBX1, WDFY1, DNAJA2, INPPL1, WRAP53, MAPKAPK3, TIMM10, NAV1, CYCS, ATG3, CTPS1, GTPBP3, ALAD, PSMB7, CSE1L, DOHH, NSMCE1, DIP2B, AUH, PPP4R1, MED22, KRIT1, PPP6R2, STX12, FBH1, LDHD, MAP4K2, CYRIA, PDZD11, AKAP11, CTSB, DYRK1A, XPO7, NEDD4L, EFHD1, XPO1, ISCU, NSUN2, RELCH, NUTF2, SGK3, GIPC3, WDR55, BMP2K, CAB39L, MICALL1, INTS12, ANXA6, CDK2, AFDN, HYCC1, YTHDF2, SETMAR, TXNRD2, CLTA, MORC3, SNRPD1, USP25, MYL6B, POLR3K, NDEL1, RAD51B, G3BP1, PES1, PFDN1, AP3D1, SHMT1, ZNF143, FNTB, NAT1, ENY2, DDX54, EPB41L3, TK1, ERBIN, MRPL53, LSM14A, AKT2, NCOA2, SHARPIN, UNG, TGS1, TTK, WDR62, NCAPG, LDLRAP1, SIRT1, FECH, CLPX, IMPACT, WASF2, N4BP2, APC, PLCL1, PLIN3, CSNK2B, RAB8B, GFOD2, PTPN23, CCDC50, GAMT, PASK, HBA1, CNOT3, GLA, IRF3, MPG, NECAP1, UBXN6, EDC4, ARHGAP5, TBC1D9B, DNAJC12, ECI1, MAN2C1, MLEC, NAPB, PRP4K, NUBP2, KHDC4, ARHGAP25, SEC24C, VRK1, FUS, MKNK1, EXOC1, DHRS2, PI4KB, NIF3L1, WASHC4, SCAF4, GAPVD1, LACTB2, FAM89A, RPS6KC1, ATG12, PPP1R12A, PITPNB, DAP, MAGI1, AP3M2, SRSF9, AP3B1, ATXN2, ZNHIT3, MOCS1, CDK6, ERCC4, OXSR1, ACSS1, AZI2, CAMK2G, PRKAR2B, GAA, EHBP1L1, DENND4B, CHD1L, MAD2L1BP, POGLUT3, NCAPD2, FKBPL, CFAP36, PPIF, GTF3C4, TFB2M, TNIK, NPLOC4, VPS50, NR3C1, LMNB2, PTK2, MRTFB, HEATR5A, DNAJA1, GMNN, WDR59, NENF, SNX2, ATF7IP, PRDX5, MAPKAPK5, COPS7A, NME3, PSMD9, MAP2K2, DDX59, STK38, TRMT13, ATRX, ARMCX5, PPIC, TPD52L1, PDPK1, RNGTT, DEK, ATG7, TAB1, CRBN, BTF3L4, ABCF2, SIRT2, SACK1A, HK1, AHCYL2, KCTD15, CAMK1D, KBTBD8, VPS25, PPP2R5C, ADPRS, GPHN, COPB1, PHKG2, DYNLRB1, TSC22D2, TNIP1, SDHA, HYPK, UQCRFS1, MAPT, CDK5, NT5DC2, BRD8, CDC37, MON1A, PACS2, RASSF5, DST, STAU1, DMTN, PRKAR1B, NCKAP1, MED8, BICD2, IDE, FILIP1L, SIRT5, HSCB, CAND1, ME2, CCDC134, PLCB3, DDB1, PMPCA, NEDD4, FHL2, LRPAP1, MAPK3, LYRM2, ARHGEF18, ERAP1, XPO4, ARGLU1, BCAR1, ARHGAP18, RNF20, AP2M1, DEF8, MPHOSPH10, WASHC5, WASL, AASDH, UBAP1, STK24, NUDT4, NEFH, OAT, ZEB2, ITGB1, PFDN4, WBP4, CDK17, C2CD5, OSBPL3, FKBP7, PMS2, TDRD7, PFKFB4, AP2A1, TAOK1, UROS, CHTF18, SNRPD2, N4BP1, STXBP5, PPP4R3A, USP28, MAP2K7, ME1, LEO1, EIF4H, IPO11, ZFYVE16, RABEPK, FHIP2A, MAPK14, ZDHHC5, BUB1, SYNGR2, PRKCB, SLK, PTK2B, CHAMP1, ELF2, ZWILCH, GOSR1, CCM2, FLII, LSM1, SETD7, HDAC4, CDC42EP1, CCNY, TLK1, STAT6, TRIP6, ATG13, NMRAL1, CUEDC2, THYN1, ASAP1, TP53I3, ZNRD2, BTK, SEC24A, DPP9, ENO2, RBM12B, STAG2, PRCP, ZBTB33, FGGY, EPHX2, UBE4A, CHMP1A, ANKRD28, CAMKK2, POLG, MTRF1, NISCH, UTP6, ATR, PCBD2, DENND1A, CLPB, SPR, DGKZ, UFD1, FIG4, ELOA, OVCA2, UBQLN4, RAD9A, EHBP1, MAP2K4, KIAA0513, PMS1, NHP2, TMPO, OXSM, MTMR3, UBR7, DDA1, GMIP, SBNO1, TSC22D4, GPS2, ZNF24, ATP5F1E, ATN1, DLGAP5, NSMAF, INTS7, EFHD2, XIAP, PTPRA, UGGT1, GFUS, SPDL1, CNBP, PRKCI, KIF2C, TBC1D15, ARHGAP35, ALS2, CPOX, DNAJC6, LONP1, MOB3B, CCDC6, PIP4K2C, TESC, ITCH, RPS6KB1, MDN1, USP38, GSK3A, APBB2, PDLIM1, TNFAIP2, PIK3R1, JMJD6, AAK1, RNF138, EDEM3, AFTPH, FAM117B, SLC7A6OS, METTL3, NUMB, PTBP3, DDX19A, TBC1D22A, TNRC6B, CHMP5, UBXN1, SMG5, PPOX, PEX19, ELOB, PPP6R1, CCNH, CTR9, GNL1, PIK3R2, ANKS1A, TBC1D23, DMD, ALDH6A1, MOCS3, EIF3B, KIAA1143, MAN2B1, PHLDB1, ARG2, PTPN7, UBE3C, RABEP1, NOL8, TBC1D4, MCM6, AGA, CLTC, LIMA1, GBP2, SEC31A, UBA7, VTA1, ANKS6, HEBP1, ANP32E, CST3, MAU2, GAK, CPS1, RAB3B, FCHO1, CDK2AP1, ADPRH, IREB2, ERCC5, PARD6B, COPA, HMGB3, ULK3, UBASH3B, NUB1, PYROXD1, MOB4, DIABLO, FAM114A2, BECN1, IQGAP1, NANP, MAPDA, PREP, MTSS2, ARFGEF1, SCP2, OSBPL8, MYL4, OSBPL9, CSNK2A2, ATG4C, PGM3, UBA3, WDR44, PEAK1, SERPINC1, THADA, PFDN6, TIPRL, NUP160, NCOR1, RBBP8, SRPRA, PRKCA, ANXA4, PSPC1, ARID3B, USO1, ARHGAP17, ACAD9, DAXX, OSBPL7, INA, SLC4A1AP, NDE1, PKP3, HSPG2, IPO4, PCTP, MAP1LC3B2, CHCHD5, TAF15, AMD1, UBQLN2, AP1B1, TRMT6, TWF1, SET, TRIM28, CHD8, KTI12, DYM, HMGB1, MAPK12, BAG3, OGA, HMGB2, PIK3C2A, ANKRD44, DENND4C, CARMIL1, CAPN7, IKBKB, TCF3, LARS2, DNTTIP2, ARID1B, RYBP, SATB2, BCKDHA, GTPBP2, FXR1, CCNC, NSUN6, GABARAPL2, GRSF1, CSK, PTMS, UBXN7, WDR18, SMAD3, ABL2, GIT2, SULT1A1, RAB12, CDKN2AIP, OPA1, QTGAL, STAT2, OCRL, MED20, RPS6KA1, VAV1, SAP30, CHMP4B, FAH, VPS11, RPS6KA3, ASF1B, KDM6A, GBF1, RFC5, RAP1GAP, PIN4, GANAB, BPTF, LPIN1, SGTB, NEK9, MON2, MCM3AP, UBAC1, PFKFB3, ATG4A, TRIM21, DOK3, SYAP1, ZBTB1, MAP3K2, NUP58, ACO1, PCYT1A, NUDT18, TMLHE, PYGL, ANXA7, SRP19, EP300, XPO6, HAGHL, RRAGA, DIS3, C1QBP, SACK1H, SEC23IP, VPS52, LRRC14, FARS2, INPP5F, ILK, AARS1, CIAO2A, RABGAP1L, ENO3, ANP32A, MTHFR, USP15, DEPDC5, ARID4B, TUFT1, TBC1D10B, CYTH1, RBM27, CIZ1, CCAR1, HELB, NEIL2, PLEKHA5, ADK, ATP5F1D, LASP1, TRADD, ALDH2, PLXNA1, PIP5K1C, RNF220, AP1S1, EIF2B5, PLCL2, ACAA1, GTF2A1, ANXA11, RMDN3, ACP5, RFESD, NDOR1, INPP1, TANK, PALM, WNK4, SEC24D, ANGEL2, APRT, HERC4, CLIC4, NME1-NME2, HIP1R, SNUPN, S100PBP, PKN1, MTMR6, LLGL1, TRMU, AP2S1, URGCP, UCK1, PHPT1, NES, HIC2, FAM107B, S100P, ATG2B, SORT1, PRKCD, MTG1, EIF2AK4, UBE4B, PRKAA1, CFL2, L2HGDH, VPS8, PLA2G15, TRNT1, STK4, ELMO2, DCAF7, CCNB1, UPF1, HGS, SDCCAG8, COMT, TCERG1, ILKAP, ISCA1, TBK1, SHOC2, PMPCB, QRICH1, MICAL1, LMAN1, ZNF148, NFKBIB, TBC1D5, NQO1, EPS15L1, RIPK2, CTSL, LIG1, CBX1, MBD2, CSRP1, PLOD2, RAB11FIP1, ZGPAT, RBM8A, STXBP1, PRKRIP1, SMG6, CPSF4, CETN2, HSPA4L, RANBP3, GPRIN1, STAM2, CDV3, PDCD11, PHKB, DGCR8, ATF1, FBXO3, NOSIP, BLVRB, R3HDM1, NUP205, TSEN54, PSMA3, FOXRED1, CBLL1, ACYP1, PRDM2, KLC2, OTUB1, NSMCE3, STK11, EPN2, BSDC1, RAB7A, MIX23, KIFAP3, ZNF830, RIOK2, SCRN3, ZNHIT6, SMARCA2, GLTP, RRBP1, PCIF1, CHAF1B, ELAC1, PUS10, PPIL2, EIF4E2, XPO5, GABPB1, SERBP1, CEP350, WDR6, GTSE1, NIT1, HMGCL, DPF2, PTPN12, NXF1, RRP9, ELP1, PRKCE, NAMPT, KNL1, AGTPBP1, NOP53, RABGAP1, DUS1L, GDAP2, PRKAR1A, ARHGAP12, SUPT5H, IKZF1, OSBPL11, WAPL, HIVEP1, GTPBP10, VIM, PCK2, TAB2, NIBAN1, NQO2, MEAK7, MASTL, MALT1, RBBP6, PITPNA, DUSP23, GRK2, ACTN1, CRADD, CSTF2T, HIP1, USP5, TOLLIP, ERAL1, FKBP1A, DNAJC14, MDC1, NIPSNAP3A, PCED1B, OXR1, ALKBH4, DICER1, HMGN2, SOX6, DOCK2, SRSF2, ACBD3, XPOT, MACO1, HNRNPLL, LETM1, SNF8, NRDC, NCKAP1L, UBE2T, CHMP7, PPP1R10, EMD, IPO5, PUM1, NLRP2, BLOC1S4, SPN, PNPO, WDHD1, RASA1, COTL1, MATK, USP47, MAP2K1, EXOC7, PDCD10, ROCK2, GM2A, GNAI2, MCM3, CKS1B, THRAP3, PIK3CD, GINS1, PRKACA, PPP4R3B, NAA30, SNAPIN, DXO, RRP15, PABIR2, MINDY1, WDR81, LTF, REPS1, PIK3CB, TPP1, DBNL, ENOSF1, RPL19, TRAF3IP2, PROCR, ACLY, QSER1, SPAST, GBE1, BAIAP2, ITSN1, AP4S1, CSNK2A1, PRKD2, RPA3, ARPP19, DTWD1, SARS2, SPAG9, CTU1, PCF11, DUSP3, LGALS1, ARHGAP1, GSTM3, SH3PXD2B, PACS1, PXK, POGLUT2, XRCC4, CAND2, RB1, MOCS2, GALM, GRAP2, ARHGAP45, TIMCC, DDHD2, OSBP, UBE2O, FAIM, FCHO2, RABEP2, DNAJC8, EIF1, PTGR3, PSME1, FNIP1, USP48, LCP2, CDAN1, ANXA3, PLD3, VIRMA, CHUK, GTF2H4, CDK9, DNAJB11, PAK4, FPGT, XPNPEP1, HINT1, GSR, PKP2, HLCS, CDK12, ZMIZ1, MSH3, YRDC, ETFA, INPP4A, DYNLL1, TFAM, ZFC3H1, H6PD, AP2B1, HEBP2, IFI30, CCNB2, MIB1, NPC2, MAPK1, CIT, SRP14, PAK1, ANLN, IPO7, PIK3CA, CHML, APIP, LYN, DGUOK, RPRD1A, DPH7, NT5DC1, ITIH4, IRAK1, SHPK, SSU72, COL15A1, IPO8, TOX4, STK10, MRPS12, TBCD, RBL2, RAPGEF2, DHX29, STAP1, TANGO6, YTHDF3, POLR2K, WASHC2C, ACAP2, EEIG2, RNF7, GART, FAM76A, PDSS2, IPO13, CBS, NAGK, EIF2B3, MANF, MECR, LRRC59, WIPF3, LZIC, RAB3GAP1, DFFA, IRAK4, FNBP1, ACADM, MYL6, GSK3B, PPP1R11, RNF113A, PRKAR2A, PPM1F, AURKA, KIF1B, TNPO1, KRR1, TARS2, DDX41, DRAP1, BAX, CDK5RAP3, HDAC6, KDM2A, ERO1A, CHEK2, FER, MTMR14, RPS6KA5, NHSL3, TLK2, WNK2, UBA6, STX3, NPEPPS, PDCD6IP, MAP3K7, GCSH, CDC42BPA, NCAPH, IARS2, RAD18, PFDN5, SNX1, LRPPRC, DUS2, RFC1, FHIP1B, PPP2R5E, HSPH1, GTF2H2, MARK2, STK3, MAP1A, VARS2, USP19, CCNE1, ADSL, TRMT10A, USP7, GFM1, CLEC16A, HUS1, QPRT, ACSF3, LYSMD2, AKT1S1, AKAP12, THEM4, PHYKPL, SSBP1, MAPK8, DPH1, PRPF18, CAPN15, PZP, CDC42BPB, IPO9, PRC1, ID1, RECQL5, PAPOLA, ENTR1, RPLP2, KIF5B, MAPKAPK2, NUCB2, RAPGEF1, DHPS, NFS1, FLCN, SNX17, SETD3, CEP170, CNOT4, PSMB8, VPS18, FBXL12, PRKAG1, SRPK1, MARK3, SCYL1, UTRN, LARP4, NFKB1, AKR1C2, SCAF1, ISOC1, DNM2, LIN7C, PLK1, OTUD7B, MLKL, PAICS, PREPL, MRPL40, TCEA1, RAB2A, LIMK2, TUT4, TATDN3, CNDP2, KLC1, PLCG2, TBC1D2B, CENPC, ARRB2, NFKB2, NAA15, PHF21A, DUSP22, EPB41, GLRX2, KIF13A, MAP4K5, BAG1, KIF23, NHERF1, TCF12, EPB41L2, SAP130, PHF3, DHX16, EIF2B2, KLHL26, ZBTB34, FIP1L1, NSFL1C, STK11IP, LENG8, SMAD5, RPL5, SPAG5, GOLGA2

Column: 41467_2020_18071_MOESM10_ESM.xlsx-Supplementary_Table_7-Unnamed_35
Caption: were detected by all three LiP-Quant, TPP and kinobeads approaches (Fig. 2b) (Supplementary Data **7**)  Supplementary Data 7
Genes (1143): OSBPL11, ACSS1, LMAN1, GSK3A, CHTF18, XPO6, WAC, TFB2M, MRPL28, VRK1, SETD7, DYNLT1, POP1, CSE1L, WDR12, KRIT1, MYH10, IPO8, SMARCD3, ABHD10, IFI35, PSAT1, DPH1, PRPS2, TMLHE, GABPB1, CUL1, CCNK, CNOT9, MAP2K1, RANBP2, ILF3, CTNND1, MOCS3, MAPKAPK5, ATG7, ERAP1, GRAP2, DR1, GIGYF2, QTGAL, HIP1, TUBGCP3, RECQL5, KIF22, PDCD6IP, MAU2, MCM2, CPS1, RUVBL2, FASTKD5, VCPIP1, CSNK2A2, PTBP3, USP22, MRPL55, SUPT6H, ALDH6A1, U2AF1, DDX54, MED27, PRPS1, FBXO5, RABGAP1L, UGGT1, ILF2, N4BP2, MRPS35, CHMP2A, SHCBP1, POLR3C, RFC3, PDHB, WASHC5, SRR, MPG, ZNF414, SMG7, COL18A1, PEDS1-UBE2V1, NAPB, TOPBP1, NAGA, PDPK1, TLK1, CBX2, HDAC3, SCCPDH, DNAJC6, GATC, ARID2, DSCC1, TBX1, DNMT1, EPPK1, DDB1, PSMB10, NAV2, MAPKAPK3, BCL2L13, MAP2K2, CHMP1A, CAMKK2, MARK2, MRPS22, NLRP2, BICD2, MAPK14, CDK17, TRAPPC10, PEF1, NUP160, BMP2K, STK24, EMG1, ELP2, ACAD9, USP32, EIF4A2, SAR1B, EPB41L2, MED1, AACS, XPNPEP1, R3HDM1, MRPS11, LIMK2, HINT1, SPAG5, PRMT9, MAP2K7, SENP6, USP54, POLR2E, TBCD, RNF126, ATPAF1, TGS1, TLK2, PANK1, CSK, PTK2B, NUB1, DRAP1, COPB1, PTGR3, BMI1, GAPVD1, POM121, STON2, SRP19, MOV10, KLHL42, TRMU, NFKBIE, SUOX, WDR47, PRG2, PPP4C, ARAF, LRRC28, NT5DC3, TRIT1, UPF1, XPA, BPTF, NFKB2, MICALL1, PSMG1, RASSF7, RAB2A, CEP250, PGLS, ACTR10, PTPRA, MEF2D, GNAI3, CAMK2G, DNAAF5, SRRM1, BLOC1S6, SMAD4, MOB4, GSTO1, EXOSC1, PYCARD, TPK1, RPS6KA1, TRMT6, PRPF40A, CDK12, UBFD1, ZC3H7A, ANKRD28, MAP3K2, TBL1X, ZBTB35, HNRNPL, ZMIZ1, AP3B1, ATP6V1G1, LMO2, GABARAPL2, ZNF672, HNRNPLL, HAUS6, CCNB1, GRK2, GTPBP2, FCHO2, PIR, IARS2, BCAT1, MAPK8IP3, SERPINC1, HSPA13, ISOC1, UBE2T, FNTB, COPA, RALBP1, PCF11, DICER1, DHPS, RPS27A, XPO7, POLR1G, DDHD2, L2HGDH, SEC13, RFC2, PYROXD1, PRKAR1A, WDR5, IRAK1, EIF5B, CES2, DEK, ORC5, STRN, PPP1CB, NOC4L, PIK3R1, MON1A, SQSTM1, CTSL, DDX21, TUBGCP4, MDH1, WDR82, DENND4C, MON2, PTTG1, SFSWAP, IPO4, KIF11, RBM27, SH3PXD2B, POLR3E, TJP1, ZNHIT6, ACYP1, ASXL1, PFKM, LGALS1, RIN3, DSN1, EIF2B5, HNRNPR, NUP98, NENF, ERAL1, IFI30, EP300, CROCC, CDC37, SETD2, UBA6, PPP4R1, PKN1, LIN9, TFRC, HDAC9, DENND1A, GTF3C4, MYO9B, WASL, OXSR1, RPS11, GIT2, PHF21A, HGS, NAMPT, AP1G1, ACTN4, ARRB2, SCRN3, PSMG2, RPL7L1, BCL2L1, UEVLD, NR3C1, WDR62, CPSF4, GLYR1, NUP43, FUCA2, PLCB3, GLA, HBZ, FOXRED1, SCAF4, PRKAG1, PRKCB, PRDX5, ABCF2, NCOA3, ADH5, ANK3, RELCH, RPL35, PRP4K, ARPC2, WDR45B, PUS10, RNASET2, GNB1, FBH1, NXF1, TIMM8A, RAD9A, VBP1, FYB1, ENO1, LARP4, MRPL53, MKNK1, VAMP7, URGCP, SMAD2, GNA13, NAV1, RNF20, YWHAZ, MAPK12, PPP4R3B, UBP1, STK3, WASHC4, DERA, OSBPL8, GATD1, IPO9, QSER1, SEC24D, MALT1, OSBPL3, SMARCA5, AP1B1, RAB8A, MAPKAPK2, UXT, MRPL16, PRKCA, ZMYM4, ZFP36L2, IPO5, IMPACT, KPNA3, METTL3, DNAJA2, HSPH1, AUH, TIA1, RPL19, MAPK8, SYNJ2, GSK3B, NKIRAS2, PPFIA3, EFHD2, PRPF31, RNF213, DNAJA1, WDFY1, RAPGEF6, CC2D1A, ATRX, KIF4A, WNK4, MARF1, HELZ, MAGEB1, PPP6R1, GAK, FKBP15, DPH7, ERI1, MTMR14, HDAC7, EIF3G, TRAF3IP2, DGKZ, IGF2BP3, TTC19, COPE, NDUFV1, POF1B, CRAT, ARHGAP45, ENO2, ANKRD44, SIAH1, TMEM102, ZNF24, RAB35, MAP2K4, FBXO30, FBXL12, PSME1, RING1, SCYL1, LRPPRC, POLG, LPIN1, TRIM68, LENG8, OCRL, ACADM, TRIM5, HEBP1, CYTH1, ACOT9, WDR91, RIF1, PSD4, MRPS25, PRKAR2A, UBE4B, VPS13D, NEIL2, RIOK2, TAOK1, EPN2, MANBA, INTS10, PRKAA1, PPOX, HLCS, MAPK1, PUM1, BLOC1S3, KIF1B, ACOT13, PLCG2, PHKG2, PAK4, KYNU, BAZ1B, TSNAX, ME1, COMMD10, CAPZB, UBE2R2, HSP90B1, PSMD10, PHPT1, SDSL, CDK13, TRRAP, MOB1A, OSBPL9, FER, WDR59, PEX19, CCDC88A, DIS3L2, IPO11, MRPS15, MTHFR, TBC1D23, POLR2G, GLS, NFKBIB, PSMC1, AZI2, CDK5, CLPB, RAI14, RMDN3, TTK, RFC1, RALGAPA1, ITSN1, TBL3, INPP4A, BLVRA, RFESD, ZBED1, GFOD2, CAND2, CRYAB, USP15, DLG1, ATF7IP, DAXX, EIF2AK4, PRKCQ, HERC4, RAB28, AAK1, MEN1, DCTPP1, USP48, TBK1, RPS15A, ATG2B, AP2M1, AP1S1, TUBE1, WDR55, GDAP2, GIGYF1, RBPJ, ALS2, WBP2, GCC1, MDN1, SMTN, PDCD10, FOXK2, FIG4, DONSON, SCAF1, AARS1, NUDT4, PPP1R11, CRTAP, PPT1, EPHX2, GMFG, ADI1, EIF3I, H1-5, MTSS2, NEMF, PIP5K1C, STK4, DYRK1A, HSCB, PPP6R3, PCIF1, TDRD7, ATPAF2, ASF1A, SCLY, RERE, CDC42BPA, DPP8, PTPA, GNPNAT1, NSUN2, ALDOC, CDK7, KCTD10, MAP4K5, NAT10, SSBP3, ARHGEF11, ARFGEF1, NAT1, SMG1, RAD50, SUGP2, RFC5, TCF12, PDCD6, FAM76A, TUBA4A, NEK1, PRDX6, KIF21B, COMMD3, MTREX, PRDX3, MKLN1, CYRIA, FGGY, CCDC18, OSBP, IVNS1ABP, CDK2AP1, KRR1, HEXA, PKP2, ACCS, DENND2C, WWC2, IFT122, STXBP5, POLR1C, TATDN1, ITCH, ZNF511, RAD54L2, RABEPK, RPS6KB1, STK10, ADRM1, PMPCA, SYNCRIP, CTDP1, ABRAXAS1, FHIP2A, KLC2, THUMPD1, RMND5A, ELF2, UFD1, IQSEC2, ARHGAP1, GALT, RBM14, SF3A3, DNAJB6, PREPL, RFX1, DPYSL2, COL15A1, CALR, ALKBH4, GPATCH3, IRGQ, PPP1R13L, FILIP1L, ARPC5L, RPL12, CCNB2, ABL2, SACK1H, ANKRD13D, MORC3, MRPL47, NAA30, ADD2, HPS3, CDC42EP1, SHARPIN, CAPZA2, PRPF6, PACSIN3, PEAK1, HMGCL, ALKBH5, MAP4K2, XPO4, FBL, ASCC3, GMIP, UBASH3B, DIABLO, NSUN4, DUS1L, COPB2, RASSF5, MACROH2A1, ROCK2, MADD, TBC1D4, CTSB, KIF16B, RB1, TBC1D9B, RRP9, UBA7, DOCK7, RPL11, CPSF1, GAS2, ETFA, RAB27A, GRPEL2, RPS6KC1, NR2C2AP, PRCP, EIPR1, NUMA1, SMARCA4, TCERG1, PHLPP1, MED15, TBC1D10B, SYNJ1, RAPGEF1, EEF1A2, TRNT1, RPS3A, RNF103, FECH, PCTP, HECW2, COPZ1, ACAT2, MAN2C1, SIRT2, LYSMD1, UBR2, ACTB, KTI12, UBE3C, VARS2, STAG2, NUDT18, PLCL1, VPS26A, ANKS1A, GPSM1, CNOT4, UBE4A, THADA, ICAM1, TJP2, CIAO2A, BTBD1, CTTNBP2NL, ELP1, ADSL, PTPN12, RPS6KA5, CHEK2, CAPNS1, PRKDC, RRAGA, UTP6, NSMCE2, USP47, NSL1, MDH2, MITD1, XPOT, STXBP6, CHERP, CBLB, NUDT21, LIG3, GTF2H4, CDAN1, NIT1, MRPL11, GTPBP3, CNOT6L, WDR13, RBM39, ACTN1, PHYKPL, MAPK3, NDRG1, SMARCB1, DST, ANKRD49, BLOC1S4, FARS2, NOL8, DCTN5, CFAP36, LDHD, SAP130, LHPP, RABGAP1, THEM4, ARIH1, SRGAP2, TRMT61B, PCNT, NME1-NME2, NOP56, CTR9, MRPL44, RAF1, KHNYN, NRDC, RAB3GAP2, FXR1, P4HA1, ANKRD17, ZNF579, CHUK, KCTD15, TAB3, INTS5, TTN, RPRD2, CCDC25, NCAPG, HELB, PHKB, SSB, ASPH, RAD51B, R3HDM2, IREB2, ERCC5, ARHGAP5, LSM14B, PIK3CD, RAB3GAP1, MINDY1, USP19, CDK9, AP1M1, PPIG, LLGL1, ACAT1, CWF19L2, UBXN6, MCM6, CCNC, SEC31A, PYGL, OGA, GGNBP2, FYCO1, TNIK, MSH3, FADD, WDR6, INPPL1, LCMT2, NEDD4, PRKAR1B, MOCOS, HIVEP1, ANKRD13A, VTA1, CCAR1, OXR1, AMOTL1, WDR11, PCED1B, PRKCI, RO60, SARS2, PPP4R3A, DUSP22, COPS7A, LDHA, PSPC1, GANAB, HPCAL1, SGK3, NPLOC4, MDP1, OPLAH, LYN, DNAJB4, RNF220, RPS6KA3, TAL1, PIP4K2C, CDK2, NUBP2, CA13, DIP2B, UBR1, PMS1, PSMF1, MEPCE, CXXC1, SETD1A, SSBP2, DIAPH1, ANAPC1, MBD2, GYG1, ACAP2, LAMTOR2, KIF2C, SNX17, MRPL48, EIF2S3, ATR, HDAC10, WDR44, PTGR2, LRRC20, ARHGAP17, IFT27, DMD, RAPGEF2, USP38, DEF8, NCKAP1L, EFHD1, ADK, DPP7, SART3, DDX41, XPO1, RPS16, POLR2C, KIFC1, PITPNB, RNF2, CLIC2, VWA8, CAND1, PXK, ELOB, ACTR3, STK11, UCK2, POLRMT, COMMD5, YLPM1, FAM89A, GTF2H2, SMC3, MED22, COPS5, NEK7, SDHA, E2F4, SLC4A1AP, LARS2, VPS41, STK11IP, CSNK2B, ACLY, ARHGAP12, EIF3B, RBBP7, RPL23A, LRRC14, FLNB, BRD3, KBTBD2, NSMAF, SACK1A, IRAK4, PRKACA, TRAPPC2L, YWHAQ, TPP1, MARK3, IPO7, KIF3B, CLTC, CSTF1, PRKCE, RUVBL1, KIF13A, PLCL2, AKR1C2, KDM2A, CCAR2, RILP, CHML, OAT, AFDN, AURKA, USP25, PRKAR2B, PTMS, NSMCE1, GTPBP4, MSRA, RAB21, SUPT7L, TOR1A, VPS13C, MAPDA, GPN3, NEDD4L, NDOR1, PRKCD, SMG6, AP2S1, GTPBP10, NMRAL1, ATXN3, MYL6, DUS3L, FKBP2, HPS1, DHX9, USP34, XPO5, EPS15L1, RAB8B, PPA2, GMEB2, MCM3AP, POLD1, SYAP1, GCDH, NPEPPS, HTATSF1, FNIP1, PEX5, USP28, SF3B3, PIK3CA, RBM28, DYNLL1, HDHD5, PAK1, NDUFA2, IDE, IFT25, RCC1L, SETMAR, FBXO3, LGTN, DUSP23, CIZ1, USP5, BLOC1S2, OVCA2, APBB2, LUC7L3, MIB1, OSBPL7, BLVRB, AHSA1, UBA1, ENO3, MLEC, HSP90AB1, STK38, DCAF11, CNN1, HECTD3, NCOA1, HDAC4, MTMR2, UBAC1, HS1BP3, GGCT, ERCC4, FKBP14, H1-2, KIAA0513, PMVK, SMC1A, GBP2, NUDC, COLGALT1, CAB39L, VPS39, STAP1, RSL1D1, PTK2, DDX3X, EIF3E, LONP1, SORBS3, LZTR1, ERC1, USO1, CFL2, BCKDHA, CDK5RAP3, KLC1, CSNK2A1, AP1S3, SMARCD2, FLNA, KATNB1, SNAPIN, CRKL, SNRPA1, PIK3C2A, IPO13, PPP2R2A, CCNE1, ICA1, C2CD5, FNBP1, PTGES2, COTL1, XYLB, TSPYL5, TBP, RPP30, DIP2A, MRPL40, ADPRS, INPP1, CAMK1D, ACYP2, PI4KA, TRIM28, MED17, ARF5, FAHD2A, ELOA, LYSMD2, CHD8, UBE2O, DHX16, NECAP1, PSPH, TP53RK, ACSL3, SMC4, RBM12B, ATP5F1C, APBA3, DNMBP, SMC5, CHAF1B, GLRX5, FAIM, FHIP1B, GIPC3, AKAP11, ZBTB33, MAP4K4, NUDT3, DYNC1H1, MCM3, ERCC3, SMG5, DDX20, CPNE7, DTWD1, TRIM24, SUDS3, LIN7C, ARG2, BECN1, TMCO6, DUSP3, VPS8, USP7, MATK, TNFAIP2, PPP6R2, PTP4A2, SRPK1, CDYL, MROH1, CDCA5
